Paper: PMC2212626
Gene lists read by software from the paper's tables and supplementary files (Rummagene). Names were converted to human gene symbols, whatever the organism studied; row order is not kept.

Column: 1479-5876-5-62.nxml--Unnamed_0
Caption: The correlation coefficients between various cell subsets are listed in Table **3**  Pearson's correlation coefficients between TAM/TADC and other tumor infiltrating immune cellsCD123CD68S100CD11cCD163CD208CD209CD1aFOXP3CD3
Genes (6): CD163 CD209 CD68 FOXP3 IL3RA LAMP3
